Paper: PMC4372440 (part 1 of 2)
Gene lists read by software from the paper's tables and supplementary files (Rummagene). Names were converted to human gene symbols, whatever the organism studied; row order is not kept.

Column: pone.0121522.s009.xlsx-AMY-Unnamed_13
Caption: region and time point. Specific gene names and level of significance is provided in **S4 Table**  Differentially expressed WGCNA module hub genes.(XLSX)  Click here for additional data file
Genes (43): ACSBG1, ARMCX5, BMP3, BZW1, C2CD4C, CELSR3, CEP41, CHORDC1, CHST2, EDIL3, FAM168A, FLNB, HNRNPDL, IRF3, KCTD4, LIN7B, MFGE8, MGST1, NAV1, NCDN, NRXN2, NXPH2, OLFML3, PCSK2, PLIN4, PPP1R1B, PRKAR1B, PRR18, RCAN3, RPL36A, SBF1, SCD, SIVA1, SKP1, SLC10A4, SLC17A7, SLC25A38, SLC9A1, TK2, TMEM160, TMEM70, TRIM3, XPA

Column: pone.0121522.s009.xlsx-NAC-Unnamed_13
Caption: region and time point. Specific gene names and level of significance is provided in **S4 Table**  Differentially expressed WGCNA module hub genes.(XLSX)  Click here for additional data file
Genes (33): AP1S1, ARHGAP12, ARRDC4, BOLA3, CIRBP, CST3, DNAI4, FAM168A, FMN2, GJB6, HDAC4, HDGFL2, HNRNPC, HPCA, KCNAB1, LGALS3BP, LRRC8D, MFGE8, MTCL1, NAT8, NOL12, PJA2, PLEKHG3, PLIN4, PRKCZ, RMND1, SH3PXD2B, STMN2, TBR1, TMEM201, VANGL2, ZBTB18, ZFHX2

Column: pone.0121522.s009.xlsx-PFC-Unnamed_13
Caption: region and time point. Specific gene names and level of significance is provided in **S4 Table**  Differentially expressed WGCNA module hub genes.(XLSX)  Click here for additional data file
Genes (29): ABTB3, APOE, ARRDC4, ATOSA, CHORDC1, CTSA, ETNPPL, EXTL1, GALNT9, HNRNPM, IL1RAP, ITPKA, KLF13, LMNA, NENF, PDIA4, POP5, PSMB9, PTPRO, RASSF5, RBM5, RILPL1, RNF14, RPH3A, SRPK1, TM9SF2, UBE2N, UQCRC1, ZNHIT3

Column: pone.0121522.s008.xlsx-Top_500_Brain_Genes-Unnamed_0
Caption: time points showed the greatest overlap of differentially expressed genes across tissues (Fig. 2; **S3 Table**)  Top 500 changed genes in AMY, NAC, and PFC.(XLSX)  Click here for additional data file
Genes (464): AACS, ABCD2, ABCF2, ABHD3, ACSBG1, ACTA1, ACTA2, ACTN2, ADAMTS18, ADK, ADSS2, AIMP2, AKT3, ALDH3B1, ALK, ALOX5AP, ALOXE3, AMER3, ANAPC2, ANKRD37, ANP32A, ANXA11, ANXA5, APPL2, AQP11, ARL4A, ARL6, ARMCX5, ARRDC4, ARSA, AS3MT, ASCC1, ASRGL1, ATAD3A, ATP5PB, ATP6V1G2, ATP9B, ATRAID, AXL, B2M, B4GALT1, BAG4, BBC3, BLVRA, BOK, BRCC3, BROX, BTBD6, BTRC, BUB3, C4B, CACHD1, CAMKK1, CAPRIN1, CAVIN2, CAVIN3, CBX5, CCAR1, CCL25, CCP110, CCT3, CD6, CD74, CDC5L, CDC7, CDKL4, CDKN1A, CDKN1C, CDR2, CEBPB, CENPB, CEP120, CEP41, CEP83, CETN3, CHI3L1, CHORDC1, CHRAC1, CHRD, CIART, CKB, CLK1, CLK4, CMTM5, COBL, COQ10B, COQ6, CPNE7, CPT1C, CRCP, CSNK1D, CTSA, CUTA, DALRD3, DBP, DCPS, DDAH1, DDX51, DGAT2, DHX29, DKKL1, DMAC2L, DNAI4, DNAJC12, DNAJC16, DPM1, DRC4, DTD1, DTNA, DUSP23, DUSP4, DYRK3, EDN1, EGR1, EIF3G, ELOVL5, EMCN, ENGASE, ENO3, ENTREP2, ENTREP3, ERLEC1, ESD, ETFA, ETS2, EXOSC4, FADS1, FAHD1, FAM131A, FAM3A, FBXO3, FERMT2, FEZ1, FHIP1B, FKBP4, FKBP5, FKRP, FLCN, FN3K, FNDC5, FNTA, FZD5, G3BP1, GABRB3, GABRG2, GADD45G, GGACT, GJA1, GLDN, GLS2, GMPR2, GNB5, GNG13, GOLM1, GPNMB, GPR34, GPR85, GSS, GSTA3, H1-2, H2AJ, H2BC21, H4C6, H4C9, HAT1, HDHD2, HEATR1, HERPUD1, HES5, HES6, HEXIM2, HKDC1, HNRNPC, HNRNPM, HRH3, HSD11B1, HSD17B7, HSD17B8, HSD3B7, HSPA2, HSPA9, HSPB1, HSPH1, HTATIP2, IDH3A, IFI27L1, IGSF1, IL34, ILKAP, INSC, INSIG2, INTS12, INTS4, IQCB1, IRF1, IRF2BP1, IRF3, ITIH3, ITM2A, JAKMIP1, JUN, KANSL2, KATNA1, KCMF1, KCNK13, KHDRBS1, KIF1B, KLC1, KMT5C, LASP1, LDAF1, LGALS3BP, LMCD1, LMO3, LRFN3, LRRC75A, LRRN2, LSG1, LUC7L, LUZP1, LXN, MACROD1, MAF1, MAGEH1, MANSC1, MAP2K2, MAP2K5, MAP3K6, MAPK11, MCM5, MED25, METTL14, METTL3, MFAP3, MFGE8, MRPL37, MRPL48, MRPL57, MRRF, MTCH2, MYCL, MYO6, NBL1, NCAM1, NCEH1, NCOA5, NCS1, NEU4, NGEF, NIPSNAP2, NME4, NMT1, NNMT, NOL10, NPR2, NR1I4, NRCAM, NREP, NRROS, NSMF, NTSR2, NUCKS1, NUP54, OAT, ODC1, OLFML2B, OLIG1, ONECUT2, OSGEP, P2RY13, P4HA1, PACS2, PAFAH1B3, PARK7, PCDH10, PCMT1, PCSK4, PCYOX1, PDE2A, PDK1, PDK4, PDLIM4, PDXP, PDZD11, PEF1, PES1, PEX6, PGAM2, PGAP4, PGS1, PHKG1, PIK3IP1, PIP4P2, PIP5K1B, PITPNB, PLAGL2, PLGRKT, PLIN4, PLK2, PLPP3, PLPP4, PLRG1, PLS3, PLVAP, PMP22, POLL, POLR3B, POP5, PORCN, PPM1M, PPME1, PPP2R2B, PPP2R5C, PRELID3B, PREX1, PRKAB1, PRRC1, PSIP1, PSMB9, PSMD10, PTGDS, PTN, PXN, QDPR, QRSL1, RAB40C, RAD52, RAP2A, RASGRF1, RASGRP3, RASL11B, RBM4B, RDH5, RELN, RFTN2, RFX4, RGCC, RHBDD1, RHOB, RHOBTB2, RIC3, RIMKLA, RIT1, RMND1, RPAP2, RPL38, RPP25, RPRM, RPS15A, RPS6KL1, SACM1L, SCARA3, SCARF2, SCHIP1, SEC63, SEMA6B, SEPTIN8, SERGEF, SERPINE2, SERPINI1, SF1, SGK3, SGSM1, SH3BP5L, SH3KBP1, SHISA4, SHISAL2B, SLAIN1, SLC17A7, SLC25A16, SLC25A3, SLC25A33, SLC25A37, SLC30A10, SLC30A9, SLC33A2, SLC41A3, SLC5A7, SLC6A11, SLC7A4, SLC9B2, SLC9D1, SLCO2B1, SMAD1, SMARCE1, SMPDL3B, SNN, SNRPB, SNX17, SNX18, SNX2, SORCS3, SOX21, SPATA24, SPHK2, SRFBP1, SRPK1, SRSF11, SRSF3, SRXN1, STARD8, STIP1, STMN4, STRIP1, STX12, STX17, STX7, SUCLG1, SULT1A1, SWT1, SYT16, TCEA2, TCF7L2, TDRD7, TEF, TFR2, THOC6, THTPA, TMC7, TMEM117, TMEM132A, TMEM151A, TMEM205, TMEM33, TMEM86A, TNNC1, TPD52L1, TPST2, TRAFD1, TRAPPC4, TRIB2, TRIL, TRPC6, TSC22D3, TUFM, UBLCP1, UBXN6, UROS, USP2, UTP6, UVRAG, VAMP1, VAMP3, VANGL2, VEGFA, VEZF1, VMAC, VPS26C, VPS28, VSTM5, VTN, WFDC1, WIPI1, WNT4, XPA, XPO6, YDJC, YIF1B, YPEL1, YPEL3, ZBTB2, ZBTB21, ZFYVE21, ZIC1

Column: pone.0121522.s008.xlsx-Top_500_Brain_Genes-Unnamed_4
Caption: time points showed the greatest overlap of differentially expressed genes across tissues (Fig. 2; **S3 Table**)  Top 500 changed genes in AMY, NAC, and PFC.(XLSX)  Click here for additional data file
Genes (453): ABCA7, ABHD11, ABHD12, ACADM, ACOX3, ACSBG1, ACSS1, ADCY8, ADORA2B, AEBP2, AGGF1, ALDH3A2, ALOX5AP, ANAPC7, ANG, ANKMY2, ANXA3, AP5B1, APLF, APPL2, AQP9, ARFGAP2, ARHGAP23, ARMCX2, ARPC5, ARRDC2, ASPHD1, ATE1, ATF2, ATP10A, ATRIP, ATXN2L, B2M, B4GALT1, B9D1, BAG4, BBS7, BCAP29, BCL7A, BDNF, BNIP3L, BRINP3, BRMS1, BTBD6, C1QA, C1QC, C2, C2CD2, C4B, CAMK1G, CASKIN1, CASKIN2, CASP1, CASTOR1, CCDC117, CCDC120, CCDC32, CCDC90B, CCL25, CCNE2, CCP110, CD52, CD74, CDC37, CDC7, CDH7, CDK2, CDK20, CDKN1A, CDR2, CEBPB, CENPA, CENPL, CEP83, CHAC1, CLK1, CLK4, CNST, CNTN6, COG8, COPS5, COQ5, CPT1C, CRELD2, CRYBA4, CRYBB1, CSK, CSNK1D, CSNK2A2, CTSH, CTSZ, CYBA, DAAM1, DAB1, DBNDD2, DCXR, DDIT3, DDIT4, DENND1A, DENR, DGAT2, DHRS1, DLX1, DNAI4, DNAJB1, DNAJB2, DNAJB9, DTNA, DUSP23, E2F6, ECM1, EIF2AK2, EIF4E3, ELK3, EMC8, EML1, ERLIN1, ETNPPL, ETS1, ETV4, ETV5, EXD2, FADS1, FAIM2, FAM107A, FAM110A, FAM181B, FAM185A, FAM20A, FAS, FBXO42, FCGR2B, FCHSD2, FERMT2, FGFRL1, FKBP5, FLCN, FMO1, FNTA, FOSB, GAB1, GAR1, GATA2, GBP2, GBP3, GEMIN6, GFUS, GJB2, GJB6, GLIPR2, GMCL1, GNAZ, GNG10, GNPDA2, GOLM1, GPR17, GPR19, GPR34, GPT2, GRK3, GRM8, GSDMD, GSTA3, GTF2E1, H1-2, H2AJ, H3-3B, HAT1, HBEGF, HBP1, HCFC2, HDAC5, HDDC2, HES5, HEY1, HGSNAT, HIRA, HMGCS2, HR, HRH3, HTATIP2, HTRA1, IER3, IFI27L1, IFNGR1, IGDCC4, IL17RC, IL18, ILKAP, INHBA, INSC, IQCB1, IRF1, IRGM, JMJD6, JMJD8, JUN, KANK1, KANSL3, KATNA1, KCNE5, KCNK6, KIF1B, KLHDC1, KLHDC2, KLHDC4, KMT5A, KMT5C, LAT2, LGALS3BP, LGALSL, LHFPL6, LIG1, LIMS2, LMAN2L, LRIG1, LRRC75A, LRRC75B, LRRC8A, LRSAM1, LTO1, LY6S, MAN2B1, MANBA, MAP3K6, MARCHF4, MAT2A, MED20, MERTK, METTL8, MFAP3, MFGE8, MFN1, MFSD2A, MMD2, MMRN2, MNMIP1, MOBP, MOCS1, MRM1, MRPL49, MRPS18C, MRRF, MTAP, MTPAP, MYO5A, N4BP2L1, NACC2, NAT8, NDE1, NELFE, NEU4, NFKBIA, NLE1, NLN, NMT1, NOTCH4, NPTX2, NR1I4, NRARP, NRIP3, NTSR1, NTSR2, NUP43, NUS1, ODC1, OPALIN, OPLAH, ORC3, P2RY6, PAFAH1B3, PANK2, PAPSS1, PAQR7, PARP14, PDPN, PGAP4, PGLYRP1, PHF20L1, PHLDB1, PIBF1, PIGZ, PIM3, PIP4P2, PITHD1, PKP2, PLA1A, PLEKHF1, PLEKHG2, PLEKHO2, PLIN4, PLPBP, PLPP6, PLVAP, PML, PNPLA2, PNPLA7, POGLUT2, POR, PPDPF, PPP1R26, PPP2R5B, PPP2R5C, PRKCZ, PRMT2, PRMT3, PRMT6, PRODH, PRPF40A, PRR15, PSD2, PSKH1, PSMA7, PSMB2, PSMB9, PSMG2, PTGDS, PXMP2, PXYLP1, RAB22A, RABEP1, RBM19, RBM5, RDH5, RFTN2, RFX4, RHOB, RHOJ, RIMKLA, RIN2, RIT1, RNASE4, RNF181, RNF32, ROBO4, RPA1, RPAIN, RRAGC, RYK, SAT2, SCARF2, SCYL3, SDCBP2, SEC24B, SEC63, SERF1A, SERINC3, SERP1, SERPING1, SERTM1, SGK1, SH3BP2, SKA2, SLAMF9, SLC11A1, SLC19A2, SLC1A2, SLC25A18, SLC25A19, SLC25A38, SLC2A1, SLC30A10, SLC35A1, SLC35B1, SLC52A2, SLC5A6, SLC66A2, SLC6A13, SLC7A4, SLX4, SMAD5, SMIM11, SNAPC3, SNRNP25, SNRPB, SOX2, SOX21, SPP1, SPSB1, SPSB4, SRFBP1, SRSF2, SRXN1, ST8SIA4, STIP1, STRIP1, STX12, SUGP1, SULT1A1, SWT1, SYNCRIP, TAMALIN, TAX1BP3, TBC1D2, TBC1D22A, TCF7L1, TCP1, TENT4A, TGFBR2, TGM2, TIA1, TIMM21, TKFC, TLR7, TMC7, TMEM107, TMEM109, TMEM119, TMEM33, TMEM43, TMEM51, TMEM64, TNFSF13B, TPCN1, TPM3, TRAPPC4, TRIL, TRIM35, TRMT2A, TRPC7, TSC22D3, TSEN15, TSHZ3, TSPO, TST, TTPAL, TXNIP, UBA7, UBE3C, UCK2, UFC1, UGT1A10, UNC119, UNC5B, UPF2, USP18, VASN, VEZF1, VPS28, WFDC1, WFS1, WNT7A, XDH, XPA, XPNPEP1, ZBTB44, ZDHHC15, ZDHHC4, ZFP30, ZFP36, ZFP36L1, ZGPAT, ZXDC

Column: pone.0121522.s008.xlsx-Top_500_Brain_Genes-Unnamed_8
Caption: time points showed the greatest overlap of differentially expressed genes across tissues (Fig. 2; **S3 Table**)  Top 500 changed genes in AMY, NAC, and PFC.(XLSX)  Click here for additional data file
Genes (466): ABCB4, ABCD3, ABCF2, ABHD1, ABHD10, ABTB1, ACP6, ACTA1, ACTA2, ADAP1, ADGRL1, ADRB1, AGGF1, AHCY, AIFM1, AKAP10, ALG1, ANKS1A, ANKS6, APBB3, ARAP3, ARL6IP5, ARMC7, ARMC9, AS3MT, ASAH1, ASPHD2, ATP2B3, ATP5MF, ATP9B, AVP, B2M, BCAN, BCAP29, BDH1, BEX2, BIRC2, BLOC1S5, BRCC3, CACNB2, CAD, CBLN4, CCDC148, CCDC25, CCDC28B, CCDC82, CCR5, CDAN1, CDC34, CDC50A, CDC73, CDK11B, CDS1, CDYL, CILK1, CLNS1A, CMBL, CNNM2, CNOT2, COQ4, CORO1C, COX18, COX7B, CPT1C, CRLS1, CSF3R, CSNK2A2, CSTF3, CTNND2, CTR9, CYB5D2, DARS2, DBI, DBP, DBR1, DCAF11, DDAH2, DDX1, DDX20, DEPTOR, DLG1, DLL1, DNAJC18, DNAJC28, DONSON, DPCD, DPM1, DRC3, DRG1, DSTN, DUSP4, DVL1, DZIP1, EBNA1BP2, ECEL1, EEF1A1, EEF1B2, ELMOD3, EMP1, ENPP6, EPN2, ERI2, ETV5, EXOC2, EXOSC2, EXOSC6, EXTL3, FAM220A, FARSB, FBXL12, FBXO34, FBXO8, FEM1B, FGF13, FGF9, FGFR1OP2, FLII, FLOT2, FOXG1, FOXRED1, FSCN1, FUNDC2, FZR1, GABPB1, GAD1, GADD45A, GAL, GALNT1, GALNT2, GALT, GCNT1, GDNF, GID8, GJA4, GNL2, GNPDA1, GOLM1, GOSR2, GPN1, GPR17, GPR21, GRAMD1A, GRIK2, GRK2, GRWD1, GSS, GTF3C4, GYG1, H4C11, H4C12, H4C8, HACL2, HECTD2, HFE, HIKESHI, HNRNPF, HNRNPH1, HNRNPUL1, HPS3, HSD11B1, HSD3B7, HSP90AB1, HSPA1A, HSPA4L, HTR3A, HTRA2, HYAL1, ICMT, IDH3A, IFT20, IFT88, IK, INCENP, ING3, ING4, INSYN2B, INTS1, IRF3, ITM2B, JAZF1, KCNC1, KCNQ5, KDM4C, KDM5D, KHDRBS3, KIFC3, KLC1, KLHL2, KLHL9, KMT5B, KRT12, KRT9, LDHD, LIAS, LIMS2, LIN7B, LLPH, LMAN2L, LMCD1, LMNA, LRBA, LRRN3, LRWD1, LY96, LZIC, M6PR, MAP2K2, MAP2K7, MAPDA, MAPK6, MAPK8IP1, MARCHF5, MATR3, MC3R, MCAT, MCPH1, MDH1, MED23, MED25, MED6, MGAT4B, MICU2, MINDY3, MLH3, MNAT1, MON1A, MRGPRG, MRPL11, MRPL23, MRPL37, MRPL49, MRPS31, MTFMT, MTMR1, MTRF1L, MYG1, MYNN, NANS, NCAPH2, NCSTN, NDUFAF1, NDUFAF7, NEDD4L, NELFE, NET1, NEU4, NFYB, NGF, NHERF1, NIPBL, NLGN2, NOL12, NOS1, NOS3, NPHP4, NPY, NSFL1C, NSMF, NUDT2, ODF4, OGFOD3, OGT, OLFML3, ONECUT2, P2RY6, P4HA1, PAIP2B, PAK4, PANK4, PAPSS1, PARL, PCDHA11, PCDHB10, PCSK2, PDCD2, PDCD5, PEDS1, PEX11B, PEX5L, PI4KB, PIK3CD, PIP4P2, PIR, PISD, PLCD4, PLD4, PLEKHA7, PLRG1, PLXDC1, POFUT2, POU2F1, POU3F4, PPA2, PPID, PPP1R15B, PPP2CA, PPP2R2C, PRICKLE1, PRKAB1, PRPF8, PRRG2, PSMB7, PSMD10, PSMD2, PSMD5, PTRH2, PUS10, PUS7L, RAB24, RAB9B, RAMP3, RAP1GAP, RAPSN, RASAL3, RBM10, RDH12, RECQL5, REPIN1, RER1, RETSAT, RHBDL3, RHOT2, RICTOR, RIOK1, RIT1, RNF10, RNF11, RNF121, RNGTT, RORB, RPAP3, RPL27A, RPL3, RPL31, RPL41, RPL7L1, RPL9, RPRD1A, RPS11, RPS16, RPS2, RSPO3, RTTN, RUNDC3B, RXRB, RYR3, SAE1, SAMD11, SAP30BP, SART1, SCAI, SCG2, SCG5, SCRIB, SDCBP, SETDB2, SFI1, SGCB, SH3GLB1, SIRAL2, SIRPA, SKIC8, SLA, SLC1A2, SLC22A8, SLC30A5, SLC35E2B, SLC35F4, SLC44A4, SLC46A1, SLC9A8, SLC9A9, SLC9D1, SMAD3, SMARCE1, SMC1A, SNAP29, SNN, SNRK, SOCS5, SPHK2, SPHKAP, SPNS1, SPRED1, SPRYD4, SPTSSA, SRCIN1, SRD5A3, SRP19, ST6GALNAC4, STAMBPL1, STARD3NL, STK36, STN1, STOML1, SUDS3, SULT4A1, SYBU, TAC1, TAF12, TAF13, TAF6, TAF9, TAFA5, TAGLN3, TAMALIN, TAMM41, TBC1D22A, THG1L, THOC6, TIGD2, TKT, TLNRD1, TM9SF2, TMEM101, TMEM17, TMEM178A, TMEM25, TMEM64, TMEM74, TMEM87A, TMX3, TNFRSF19, TNIP1, TOMM34, TPRG1L, TRAF7, TRAK2, TRAPPC4, TRIP6, TSC22D2, TSLIG3A, TSSC4, TUBA8, TUG1, TUT7, UBA2, UBE2G1, UBE2K, UBE3A, UBP1, UBTD2, UROS, USP11, USP12, USP38, USP6NL, UTP25, VAMP8, VCAM1, VKORC1, VPS26B, VPS29, VPS37B, VTI1A, WBP2, WFS1, WWP2, YIF1A, YPEL5, ZC3HC1, ZDHHC24, ZEB1, ZFP82, ZFPL1, ZSCAN12

Column: pone.0121522.s008.xlsx-Top_500_Brain_Genes-Unnamed_12
Caption: time points showed the greatest overlap of differentially expressed genes across tissues (Fig. 2; **S3 Table**)  Top 500 changed genes in AMY, NAC, and PFC.(XLSX)  Click here for additional data file
Genes (460): ABCF2, ABHD11, ABLIM2, ACAT2, ACBD4, ACTL6B, ACTN1, ACTN2, ACY1, ADAM17, ADAMTSL4, ADSS2, AFF4, AGT, AHCY, AIF1L, AIFM2, ALDH18A1, ALDH3B1, ALOX5AP, ALOXE3, ALS2, AMN, ANAPC2, ANKRD37, ANXA2, ANXA6, AP2S1, APH1B, APPL2, AQR, ARAF, ARHGAP1, ARHGAP44, ARHGDIG, ARL4A, ARL8B, ARRDC4, ATG10, ATG9B, ATP1B1, ATP6V1D, ATP6V1G2, ATRAID, B2M, BCAS1, BEND6, BID, BNIP3L, BOLA2, BRD9, BRWD1, BTG1, BUB3, C2CD5, CACNA1H, CAP1, CASTOR1, CAVIN2, CBLN1, CBX5, CCAR1, CCL25, CCNC, CCND1, CCP110, CCT6A, CD151, CD74, CD83, CD99L2, CDC14B, CDC23, CDC5L, CDR2, CEBPB, CENPT, CHRAC1, CHUK, CIART, CIB2, CIRBP, CLK1, CLK4, CLN3, CLN6, CLPX, CLSPN, CNP, CNST, COBL, COPG1, CORO1B, COX6A2, CRIP2, CRYBG3, CUX1, DDRGK1, DDX27, DDX39B, DDX51, DEXI, DGKB, DGKK, DHCR7, DHX29, DHX57, DIO3, DIRAS2, DLEU7, DLGAP2, DNAI4, DNAJC16, DNAJC27, DOK3, DPM2, DPP6, DPP7, DRP2, DTNA, ECE2, ECHS1, EFS, ELAC2, EML5, ERF, EVI2A, EXD2, F2R, FADS3, FAIM2, FAM117B, FBXO42, FERMT2, FGFR3, FLCN, FLYWCH2, FPR2, FRAT2, FSTL4, GAB1, GAMT, GAS7, GBA1, GCA, GLDC, GLRX, GLTP, GNAS, GNB5, GNG3, GPX3, GRB10, GRIK1, GRIPAP1, GSPT1, GUK1, H2AC20, H2AJ, H3C6, H4C9, HAT1, HEATR1, HEPH, HES5, HES6, HEXIM1, HEXIM2, HGSNAT, HILPDA, HIRA, HMGA1, HMGB2, HMGN2, HMGN5, HNRNPC, HNRNPL, HNRNPM, HS2ST1, HSD11B1, HSD3B7, HTRA1, HYI, IDNK, IDO1, IFITM3, IFT172, IFT27, IGSF3, IL17RC, ILKAP, ING2, INPP4A, INPP5A, INSC, INSM1, INTS1, INTS4, INTS7, IQCB1, IRAK2, IRF3, IRGM, IRS2, ITGB4, IZUMO4, JOSD2, JPT1, JUN, KCNH2, KIF1B, KL, KLC1, KLHDC9, LGALS3BP, LGI3, LIN7B, LMCD1, LRP4, LRRC49, LRRK2, LSAMP, LTK, LXN, LYPD6B, MACO1, MACROD1, MAN2C1, MAP7D1, MBOAT1, MCM5, MCRIP2, MDN1, MED16, MED8, METTL3, MFGE8, MFSD2A, MGLL, MGST1, MIA2, MKKS, MNS1, MPV17L, MRPL57, MRPS6, MTCL1, MYBL2, MYL12B, MYO6, MYRIP, N4BP2L1, NAP1L1, NCAM1, NCAPH2, NDUFA12, NFYC, NGEF, NIN, NMT1, NNAT, NPHP4, NPR2, NPRL2, NPY2R, NR1I4, NRM, NT5E, NTAN1, NUDT7, NUP58, NUP85, NVL, ODC1, OMG, OOSP2, OPRL1, OSCP1, OSGEP, OTOF, P2RY1, P4HA1, PACS2, PAK3, PAPSS1, PARP1, PCYOX1, PDE4DIP, PDE7B, PDIA5, PDK3, PDLIM2, PDRG1, PDXK, PDXP, PEX6, PFKP, PHGDH, PHLDA3, PHLDB1, PIK3C3, PIK3IP1, PIK3R3, PIP4K2A, PIP4K2C, PLEKHB1, PLEKHG3, PLIN4, PLOD3, PLP1, PLVAP, PMP22, PODXL2, POLD1, POLR3B, POP5, PPIF, PPME1, PPP1R15A, PPP2R5B, PPP2R5C, PPP4R1, PPP6C, PRDX1, PRDX2, PRKACA, PRKCD, PRKCG, PRKCSH, PRLR, PRPF3, PRR18, PRTN3, PSD2, PSIP1, PSMB9, PTGDS, PTN, PUF60, RAB6A, RAB8B, RASGRF1, RASGRP3, RAVER1, RBM12, RBM45, RCAN3, RELN, RESP18, RETSAT, RFXAP, RGS4, RGS9, RHBDL1, RHOBTB2, RHOF, RIC3, RMND1, RNF11, RNPEP, RP9, RYR1, SAMD14, SCARF2, SEC13, SEC22B, SEL1L, SEPTIN8, SETD6, SEZ6L, SGPP1, SH3RF2, SHD, SIRT7, SLC22A8, SLC25A3, SLC25A37, SLC38A5, SLC45A4, SLCO2B1, SLCO4A1, SLX4, SMAD2, SMAP2, SMARCC2, SMARCE1, SMC1A, SMO, SMPDL3B, SNX21, SPARC, SPATA24, SPHK2, SPINK8, SRF, SRFBP1, SRPK1, SRPK3, SRSF3, SRSF7, SRXN1, STARD5, STRA6, STX12, SUSD4, SWT1, SYNE4, SYP, TALDO1, TARDBP, TARS3, TBC1D10C, TBC1D9B, TCEAL1, TDRD7, THSD7B, THTPA, TIMM44, TJAP1, TMEM132E, TMEM143, TMEM255A, TMEM33, TMEM68, TMEM91, TMIE, TMX4, TNFRSF25, TNNC1, TP53, TPST2, TRA2A, TRIM21, TRIM59, TRMT1L, TSC2, TSC22D2, TTC5, TUFT1, TXNIP, UBE2B, UBXN6, UPP2, UQCC1, USP22, USP28, UTP23, VANGL2, VEZF1, VTN, VWA5A, WDR45B, WDR6, XPA, ZBTB24, ZBTB7C, ZCCHC8, ZDHHC6, ZFC3H1, ZFHX2

Column: pone.0121522.s008.xlsx-Top_500_Brain_Genes-Unnamed_16
Caption: time points showed the greatest overlap of differentially expressed genes across tissues (Fig. 2; **S3 Table**)  Top 500 changed genes in AMY, NAC, and PFC.(XLSX)  Click here for additional data file
Genes (456): ABCA7, ABHD12, ACADM, ACP6, ACSL1, ACTB, ADAMTSL2, ADIPOR2, ADORA2B, AHNAK, AK4, ALG14, ALKBH3, ALOX5AP, ALS2, ANAPC7, ANG, ANLN, ANXA3, AP2B1, AP5B1, APPL1, APPL2, AQP9, ARL4A, ARPC1A, ARPC5L, ARRDC2, ARTN, ASB3, ASH2L, ATG2A, ATP10A, ATP5F1B, ATP6V0E1, B2M, B3GALNT1, B4GALT3, B9D1, BNIP3L, C4B, CACNA1G, CADPS, CALN1, CAMK1G, CARTPT, CASKIN2, CASP1, CASTOR1, CAV2, CAVIN2, CC2D2A, CCAR1, CCDC117, CCDC120, CCDC174, CCL25, CCND3, CCP110, CD151, CD52, CD74, CD84, CDC7, CDH19, CDKN1A, CDO1, CEBPB, CENPL, CERS2, CFP, CHORDC1, CINP, CIRBP, CLDN11, CLIC6, CLK4, CLSTN3, CNST, CNTN6, COG8, CORO1A, CORO2B, CPT2, CRYBB1, CRYM, CSK, CSNK1D, CSRNP1, CTSH, CTSZ, CTU2, CUX1, DAB2IP, DBNDD2, DBNL, DCXR, DDAH1, DDC, DDIT4, DDOST, DDX41, DENND2B, DIS3L, DLGAP4, DNAJB1, DNAJC18, DNAJC30, DNAJC6, DNER, DNM1L, DOK3, DOLPP1, DPCD, DPM1, DPP7, DTNA, DYNC2I1, E2F6, ECM1, EGLN1, EIF4A1, EIF4E3, EIF4EBP1, EIF5, ELAC2, ELAVL2, ELMO2, EMC3, EMC8, ENO1, ENO2, ENPP5, ERF, ETV5, FAAH, FAF1, FAM107A, FAM13C, FAM181B, FAM20A, FAM216A, FBXO42, FBXO6, FCGR2B, FERMT2, FGFR1OP2, FGFRL1, FHDC1, FKBP1A, FKBP4, FKBP5, FMO1, FOSB, FRMD6, FSD1, GABRG2, GATA2, GET4, GFOD2, GJB2, GMCL1, GNG10, GOSR2, GPR34, GPR83, GPSM1, GPT2, GSDMD, GSN, H1-2, H3-3B, HAPLN2, HES5, HIGD2A, HMGCS2, HMGN2, HPS6, HRH3, HTR1B, HTRA1, HYI, IFIT3, IFITM3, IGDCC4, IGSF11, IL17RC, INO80C, INPPL1, IPPK, IQCB1, IRF3, IRGM, JMJD6, KATNA1, KBTBD2, KCNK6, KCTD12, KIF1B, KLHDC2, KLHDC4, KMT5B, KMT5C, LAMB3, LASP1, LGALS3BP, LHFPL2, LIMS2, LIN7B, LMAN1, LMCD1, LRRC75A, LRRC8A, LRRC8D, LRSAM1, LTBP4, LUC7L, LUC7L3, LUZP1, LY6S, LYRM1, MAL, MARCHF1, MAT2A, MBD1, MED11, MED20, MED8, MERTK, MFAP3, MFGE8, MFSD2A, MGST1, MIA2, MKKS, MLF2, MMRN2, MNMIP1, MOBP, MOCS1, MPDZ, MPND, MPP3, MPRIP, MRM1, MRPL10, MRPL17, MRPL48, MRPS18A, MSH6, MSRB2, MTPAP, MYL12B, MYO5A, N4BP2L1, NAT8, NDE1, NET1, NFKBIA, NMT1, NOTCH1, NOTCH4, NRARP, NRN1L, NT5E, NUDT7, NUP210, NUP43, NUS1, NXPH2, OAT, ODC1, OMG, OPLAH, OSCP1, OTUB2, P2RY6, PACSIN1, PACSIN2, PAQR7, PARL, PARP1, PCBD2, PCGF6, PCSK9, PDYN, PER2, PEX11A, PGLYRP1, PHOSPHO2, PHYKPL, PIGZ, PIM3, PKP2, PLA1A, PLA2G12A, PLCXD1, PLEKHF1, PLEKHG4, PLEKHM1, PLIN3, PLIN4, PLPP6, PNMA2, PNPLA2, POFUT3, POLR1D, POLRMT, POR, POU3F1, PPP1R14A, PPP1R2, PPP1R26, PPP2R5B, PPP2R5C, PRICKLE1, PRMT3, PRMT6, PRODH, PRPF3, PSKH1, PSMA7, PSMB2, PSMB9, PTGDS, PTHLH, PTP4A2, PTP4A3, PYCR3, RAB22A, RAB31, RAB8A, RABGEF1, RAMP2, RAP1GAP, RAP1GAP2, RAPGEFL1, RASGRF1, RCAN2, REEP1, RFTN2, RFX4, RFXAP, RGS14, RIC3, RILP, RILPL1, RIN2, RNASE4, ROBO4, RRAGC, RSL1D1, SAT2, SCARF2, SCG2, SCN1A, SDC4, SELPLG, SEMA3F, SEMA6D, SEPTIN6, SERF1A, SFMBT1, SFXN1, SGK1, SH3BP5L, SLC11A1, SLC19A2, SLC1A2, SLC25A19, SLC2A1, SLC30A10, SLC6A13, SMAD2, SMC5, SNAI3, SNAPC3, SNX11, SORBS1, SORCS3, SOX21, SPINK8, SPINT1, SPP1, SPSB1, SRM, SRSF2, SRSF6, SRXN1, SSR4, STARD5, STMN2, STRA6, STRADB, SUGP1, SULF1, SULT1A1, SVOP, SWT1, SYNGR3, SYTL2, TAGLN3, TAX1BP3, TCEAL8, TDRD3, TDRD7, TERF2IP, TGFBR2, TGM2, TIMM21, TLNRD1, TMC7, TMEM119, TMEM125, TMEM132E, TMEM158, TMEM161A, TMEM184B, TMEM33, TMEM51, TMEM91, TNFRSF25, TPI1, TPM3, TPRN, TRIM8, TRMT1L, TSC22D1, TSC22D3, TSC22D4, TSPAN2, TSPO, TTC3, TTC5, TUBB, TXNIP, UNC13B, UNK, UPF2, UPP1, USP3, VEZF1, VGF, VMP1, VRK1, WFDC1, WFS1, WNT7B, XDH, XPA, ZBTB24, ZDHHC14, ZDHHC4, ZEB2, ZFPM2, ZRANB3
